Gene lists read by software from the paper's tables and supplementary files (Rummagene). Names were converted to human gene symbols, whatever the organism studied; row order is not kept.

Genes (1947): NUDT5, KARS1, TBPL1, CLMB, TTL, GCSH, VAT1, ACTA2, SLC6A9, PSMC3IP, ETFA, PPFIBP2, GCH1, MRPL28, MIDN, SUSD2, GAST, SLC7A11, TRAM2, LAMB1, EGFR, PTGS2, CYB561, DGLUCY, SLC16A13, MAP1B, TTC27, KIF2C, LRWD1, PCDHB10, RPF2, BCS1L, GSPT1, GATM, CDC6, CHEK1, RBM38, TCFL5, PRR15L, NDC80, HFE, IFI30, SNAPC1, MTCL1, DRAM1, NPC1, CYSRT1, FLT3LG, ZMYM1, CCT3, FRMD6, ST7, BICD2, NUP50, SEPTIN10, GTF2H4, ENTPD2, CYB5D2, TLCD1, CYGB, TMEM268, GEMIN2, RRP9, NOP16, CITED4, HID1, ATAD3B, LSM4, GABRA3, ERRFI1, RHEBL1, KCNE3, DBF4B, NLN, FOXK2, FRMD4B, LGALS3BP, ZNF503, GAN, LRRC59, CEP78, DNMT3B, RPUSD2, IGFL2, MAGI1, KPNA3, FLNB, TEX19, SLC1A5, FDXR, TMEM68, FBXO27, DARS2, PLCD1, ZBTB2, TEDC2, FGD4, TCTN2, ADGRE5, ALOX5, TOP1MT, PFDN2, NOM1, EPPK1, MOK, HS1BP3, TBC1D2, C1GALT1, S100PBP, TYRO3, PHOSPHO1, SEMA6B, PPARGC1B, AURKA, SGTA, PTCD2, SH3BP1, IPPK, GPX1, GLS2, S100A5, RFC4, ZNF227, UTP15, CCNB2, DNMT1, IRF2BP2, TAF4, FADS3, WRAP73, SVIL, SGTB, ORC3, XPC, MAK16, CCT5, IGSF9B, TNFRSF14, GLS, REG4, BTBD19, PKN3, IFRD1, SELENOI, VANGL2, TTF2, CDK7, NKAIN4, SERPINB6, TASOR2, CISD1, IPO11, LMNB2, PHYKPL, BAMBI, AP1S3, KRT86, MTFR2, TUBGCP4, GSDMD, COL13A1, NSD2, ITGA2, PRELID1, NCAPH, EIF2S3B, CTPS1, GPR35, TRIM15, U2SURP, TNNT1, MMS22L, SAPCD2, NEO1, AKR1B1, SLC16A4, KMT2C, SPINK1, RHBDL2, CPVL, KIF20A, GPRIN1, ZWILCH, DDAH1, RANBP1, MRE11, UBE3D, NUDT4B, CHERP, SERPINE1, DCAF6, SEPTIN11, RNF144B, ZFR, PPP2R5A, EFNB1, NSUN2, APEH, CBLB, HNF4G, FBXO45, RUVBL2, WDR4, MGAT4A, GEMIN5, PPFIBP1, DIPK1C, MUS81, MTF1, NRP2, ODC1, ARHGAP29, FUT2, SOD3, PRRC2C, MIEF1, XRCC3, MSRA, IARS1, GTF3C1, KATNA1, DUS2, KIAA0040, ATAD5, DNAH6, GAL3ST1, FAHD2B, CDKN1A, FAM241A, PODXL, GINS2, DCBLD1, TRAPPC6A, ACAT1, ZNF609, CBX1, ZNF593, MDM2, STAMBPL1, TMEM254, NRDC, CDC45, KIF23, GLRX5, EXO1, PTOV1, SUPV3L1, SH3TC1, GSDMB, STAT5B, CITED2, NYAP1, EPAS1, MRPL58, MSN, CIP2A, RPP38, WDR27, NUCB2, NPY4R, RSKR, KNSTRN, FBXO6, NFIB, RHOF, NUP155, TEDC1, CLDN18, RTCA, SLC4A8, TMEM87A, USP38, CLK4, TOR1AIP2, MYO5A, AHCY, CCDC86, EXOSC2, CCDC51, STT3B, SLC38A9, KIF21B, BLTP3A, STRADB, WNT8B, ARPC1A, BYSL, MIB1, MTHFD1, ZBTB7A, EXOC2, FOXA2, GALK1, DUSP2, FLYWCH2, ARMCX6, KRT83, APRT, AHCTF1, PHB1, CHAF1B, LBR, LMAN2, SLC7A7, HMMR, ARID3A, PPM1J, BUB1, USP14, RB1CC1, WARS1, AUNIP, INPP5B, NOTCH1, SYDE2, ID3, PIDD1, ASH1L, FAM13A, MAST2, SNTB2, SLC2A3, OSBPL3, TRIM65, NOLC1, DDB1, CCNK, RNF208, SH3KBP1, FAT1, COL6A1, SRA1, RIC1, CRIM1, SRGAP2C, LARP1, SERPINB1, DAZAP1, TENM3, METTL8, LIMS4, MED12L, FBXO30, FOXO1, RHBDF2, TNFSF13, SYDE1, PRRG1, CCNA2, NKIRAS1, CKAP5, MEIS2, XTBD1, CLK1, ZNF598, ANKRD1, ITPRID2, IKZF2, KLF9, GMNN, OIP5, SLC31A2, NCR3LG1, C1orf53, MIOS, TMEM52B, WWC3, ZNF527, BMP2K, VSIG2, DLST, SAMD4A, SLC1A3, NUP43, ANP32B, ZUP1, ANKRD52, CD2AP, ARID4A, EXOSC5, IFNAR2, MYH9, VILL, BTF3L4, SLC35F6, SLC29A4, KAT6A, PLEKHF1, PXN, TBC1D14, CCM2, SNCG, GLI4, DCAF12, GRHL3, DROSHA, TEAD3, TESC, THRB, CDC25A, CHCHD10, CEP152, ZNF286A, TRIO, COBL, JADE1, LRRC61, BOLA2-SMG1P6, TAFA3, POLR1E, RAD54L, PPARA, SUCLG2, DEGS2, GLB1, ATXN2L, TIMM22, RFC2, HOXB9, NFIX, SELL, MRTO4, CREB3L1, TNFRSF25, CDK2AP1, GGT7, ADAM17, RBSN, ABCB6, PMAIP1, NCS1, PDCD11, NFATC3, PLSCR3, FIRRM, MAP3K21, NAA15, ZNF121, CAPN8, UMPS, MRPS15, FIGNL1, LY6D, CCDC80, RUMY1, NUP58, ANK3, GARS1, CARM1, CHTF18, CCT6A, PUS1, CEP76, TOP2A, CTSH, CLIC3, GOLPH3L, ZBTB18, LYPD6, CSNK2A3, LMCD1, UCHL5, HES4, EIF2AK3, DIPK1A, NOTCH2, ORC6, WDR41, MAOA, OS9, GTPBP4, YIPF2, VGLL4, XDH, GTF2H2C, NXN, IMP4, STK11, POLR2D, CENPH, TRIP10, KAZN, NEK2, TGFBI, OLR1, DNAJA3, PARP3, CCN2, ICAM4, MBD5, GOLM2, FLVCR2, HSF2BP, CALD1, DDIAS, TROAP, ARHGEF28, KLHDC7B, RILPL2, PPM1K, TLR4, TPRA1, MTAP, RFC3, HIC2, MAP3K9, ALPP, IPO9, UBR5, CDKN2C, PRAF2, DHODH, CCND1, MUC13, CAMK1, DLAT, CAD, L2HGDH, SUMF2, PCNA, NT5DC3, SLC68A1, HOMER1, SMC1A, PRSS23, ZNF768, AKIRIN2, UNC5B, POLE2, FAM86B1, ZNF230, SEMA5A, TCOF1, H4C12, ABCE1, WNT10B, RIC8A, MRPS2, EBNA1BP2, ANKRD11, GNA12, HOXB5, LYPD2, KDM1B, IER2, SLIRP, ADA, ADISSP, CACNB1, IGF2BP2, SCAF4, NCAPG2, SLC35E4, GTF2H2, PDE8B, PPRC1, AK6, ESPL1, CCDC50, SACK1D, CPNE7, LBH, RABEP2, HCFC1, CARS1, XYLT1, NRP1, IRF2BPL, TRIM6, RIPOR1, ALDH9A1, ERAP1, CBL, SKIC2, PPAT, CDK8, LYPD6B, KIF18B, TOX3, PLK2, AMN1, LRSAM1, ITPRIP, DIXDC1, PTTG1, SAV1, MLF2, BBC3, PIK3C2A, PLEKHS1, MYO5C, PYCR2, CREB5, SPSB1, PFAS, PRDX2, MTHFD1L, MLH1, CDX2, ZNF106, CHD3, CCNB1, NOD1, CDKN2AIP, TTI1, PDHA1, CLSPN, TTK, MGME1, BACE2, UBAP2, DOT1L, AGFG1, NOL7, NABP1, DOCK5, YPEL2, NKRF, SLC25A39, CHD7, PIP5KL1, LYAR, ERAL1, FOXP1, ZNF761, BOP1, HMGA1, C1R, SMIM24, IRX5, MRPL12, PSMD12, KLK6, HIPK2, MICALL1, LYZ, HOXB7, GEMIN4, CENPA, PRKAA1, FARSA, DDX11, KRT80, GADD45B, TGM1, ADM2, PELP1, SULT1A2, DEPDC1, UPK3BL1, ATXN2, SEZ6L2, SOAT1, RNASEH2A, NUDT1, MMP15, PRPF19, COBLL1, PCED1B, RPUSD3, MECOM, TNFRSF11A, H4C14, EIF5A, IGF2BP3, EPS15L1, AURKAIP1, ARPC5L, STIP1, SLC43A1, CEP120, UTP4, SARS1, TIGAR, PRMT5, ACVR2B, NDUFAF2, PTPN14, EIF4A3, RXRA, HEPHL1, PKD1, RAD23B, HMBS, CCT7, CTU2, IPO7, DR1, GSTM1, LYPD3, TMCO6, CLDN6, CDC42EP4, HRNR, DNAAF5, CD274, HSPBP1, ZC3HAV1L, TMEM203, IDH3A, OTUD3, TMEM191B, PLPP1, APH1B, H2BC21, URB2, UBA6, HROB, SEC23B, SMNDC1, SYNE2, ATP6V1E2, CHAC1, HSPA9, RABEPK, MIA, KPNB1, EGR1, FGF21, ALDH3A2, SETD7, KNTC1, ACTN1, SLF1, MLLT10, SAC3D1, SSR4, CDKN3, COQ3, SLC46A1, MRPS30, APEX2, SMOX, PPM1G, GTF2E2, FAM169A, TOP3A, CALCOCO2, TRIB3, GADD45GIP1, KDM6B, DSCC1, COA3, LGALS4, NCAPD3, SH3YL1, MRPL13, CIT, TPR, THRA, CNOT1, ARC, GTF2E1, MELK, TNIK, MPZL2, CNTNAP2, RABGGTB, MACF1, MYC, PDLIM5, ESYT1, FILIP1L, PRPF3, TBC1D9, MND1, GNPTG, GABARAPL1, PTPN11, EDAR, ERI2, ZBTB25, FAM168A, GCNT1, CORO1C, GLRX3, METTL27, JPT1, SMIM14, ACOT7, EIF1AX, UQCC3, FBXO5, CCT8, SULT1C4, MAPK11, PRIM1, RNF187, SLC4A4, ETHE1, TRIM25, GPC1, BMP1, NFE2L1, CHD1, MINDY1, COL17A1, KLC3, CCDC102A, TRIM28, NUMBL, SLC48A1, NFAT5, RUMY4, FUOM, PRAG1, ZNF492, USP31, YAP1, NDUFB1, IHH, ATXN1, IBTK, REXO2, FOXK1, LETM2, KAZALD1, CCNB1IP1, ABCA12, KRT81, HAUS4, OST4, GALNT4, GXYLT1, ZBTB1, ASTN2, EBPL, GLIPR2, RPTOR, CPSF4, RDM1, GFOD1, SLC5A6, HOXB8, ALYREF, KLHL30, ID1, ABCB9, SPC24, TRIP13, RAC3, DHX58, ASNS, YRDC, PABPC1L, CD63, NUCLEOLIN, PLCH1, NDUFAF4, PTPDC1, AURKB, DUSP14, B3GNT2, ADGRA2, ELOA, CEP85, E2F4, CENPI, PRF1, VSTM5, GGT6, PMS2, PLEKHG2, CEBPB, ADAM10, DOC2B, WWC2, NEIL3, MAD1L1, IER3, TOMM40, FAM220A, EIF3I, GPRC5B, BTN3A1, CELSR1, CEP128, PCNT, NUAK2, SLC7A5, PPAN, SUCLA2, AJUBA, SNAI3, EHF, C5orf34, TAF1D, EXOSC7, GCNT3, FANCI, ZMIZ1, PPP1R13B, LY6G6C, SKA1, EXOSC8, ISG15, PHLDB2, POFUT3, ZNF606, SMN1, COA6, SSRP1, PLPP3, INTS1, JADE3, ZNF699, RRAS, NIT1, STARD4, ERCC2, COL4A1, PRMT3, MYBBP1A, NR2C2AP, SYTL3, ZNF189, PTCD1, MCOLN2, SGCB, MOCOS, WDR36, NACC1, TARS2, TUBB, COPS7B, FCGBP, LIAS, BIRC7, FRA10AC1, FAM216A, TNFRSF10A, UPP1, CCDC141, IQCB1, NOC3L, RIN3, FHL2, GMPS, PLK1, POLK, FAM161A, KNL1, VRK1, GPC2, MAP7D1, GART, ERVH48-1, CCDC71L, VKORC1, CHAF1A, KRT18, IL20RB, KMT2E, EFTUD2, UBR4, IER5, CDCA5, SOWAHB, IFRD2, FANCB, NDUFAF7, ZNF710, KLF16, LRCH1, REEP4, FCGRT, SLC25A22, NTF4, PSPH, CYTH3, CEP57L1, PDHX, NUDCD1, MYO1A, TMEM70, KRT16, LCP1, RRM2B, NOL6, TEX10, NVL, FLAD1, RBMS2, ZFYVE9, NHERF1, DLC1, LRRC73, CDK6, MALL, CRYL1, MYBL1, VDAC2, ELOVL1, MFSD2A, FBXO22, AKNA, GALNT3, NLRP12, NUP93, CYP4V2, NUCB1, INPP5F, POLD1, POLH, PRSS3, NACC2, SLC5A1, NUP188, UBE2E1, XKR8, MITF, AHNAK, MCM7, CHEK2, MYO1E, STUB1, CMC4, WDR74, CDC25C, PLCXD2, MYBL2, KLF10, WDR62, LIMS1, LAS1L, MTHFD2, NR2F1, RUMY3, SMC6, S1PR2, TIMM29, EDN1, BCL2L14, POLQ, PMPCA, SNRPA, CDC42BPA, KRT23, IRF7, GPR160, RECQL4, TUBE1, SMG1, DNAL4, NUP153, ERI1, DHRS4L2, ALDH1B1, XPO6, FH, NUP98, RBCK1, KPNA6, PPM1M, LPCAT4, MCTS2, CDRT4, MICB, GLA, CKS1B, BOD1, GGCT, RAB7B, TOGARAM1, RHOBTB1, TARS1, SRGAP1, SMAD7, SEC62, UBE3C, TIMM44, TAF6, RHOV, PPP2R3B, NARS1, CENPM, SAAL1, NF2, HPGD, GMDS, CDT1, TBL1X, NDRG2, PTRH1, MTBP, EIF2S2, FBXL17, NUFIP1, KAT6B, PTPRO, POLR2E, NOP56, MFGE8, FAS, CPAP, SOCS7, RNF2, CDC20, TET2, RPS27L, HEPH, KEAP1, TAGLN, CMKLR2, STK17A, H1-2, CCDC137, DNAJC4, RPAP1, CCDC186, EME1, CIAO2B, POLG2, POC1A, AGTPBP1, PLEKHG5, HDDC2, MINDY2, ZNF836, YDJC, TUBA1C, PAICS, POC1B-GALNT4, SLC3A2, AIMP2, TK1, KLHL17, NEMP1, WDTC1, RANGAP1, PRKDC, ABLIM3, SLC25A19, PCDHGA6, PTGER2, PRRC2A, LRP11, KCNN4, HDAC2, CATSPERQ, HEG1, LONP1, EVA1C, CLIP4, POMZP3, ERBB2, MCM4, CTH, TIPIN, NES, PAIP2, TXLNG, INHBE, QSOX2, EPRS1, MAP4K2, PRIM2, DHPS, ZCCHC8, MRM2, DRAM2, SNX30, GCNT2, NR5A2, POLR2I, POLR3D, PIMREG, SPAG1, SALL4, TCP11L1, PNPT1, ARG2, NDUFAB1, BAZ2A, SOHLH2, PROSER1, GTF3C3, OPN3, GTPBP2, CDCP1, ECI1, EIF2S1, S100A11, BOLA3, ATAD3A, PSAT1, SMIM13, BAG1, NUP37, ANXA9, TMEM120B, CEL, TTC7B, BAX, SLCO4A1, SLC1A4, PSIP1, AEN, SMYD4, KLK14, ARHGAP10, SPCS2, MRPL9, SKAP2, HIF1A, CASP8AP2, EIF2S3, PITPNM2, ATF2, USP53, APOL1, SULT2B1, CTC1, TMEM278, FAM50A, NUP205, TRMT1, PA2G4, UBXN7, DES, NSUN5, RFT1, TOPBP1, LRP5, POLE, FMNL2, ZNF697, RSL1D1, MARK3, INPP4A, NOP2, HNRNPH3, FASTKD4, CDCA8, AOPEP, SACS, FUT8, CCDC88C, FANCD2, ADGRL1, EIF5AL1, CST5, RFLNA, FBXL18, CKS2, MTF2, TTLL4, DDB2, WDHD1, NRXN1, GULP1, SHC1, RRP12, AMER1, UBE2S, INPP5D, RUVBL1, MIIP, NCAPD2, DFFA, ISG20L2, ZBTB7C, ROR1, TAPBPL, SRM, MTMR9, ZSWIM5, MCM8, FHL3, PADI1, USP45, PALM2AKAP2, GLI2, RANGRF, VSNL1, GID4, ATP1B1, CRLF3, CYP2B6, LONRF1, SLC27A4, PIF1, F5, TLE5, RGS16, KIF4A, HASPIN, KNOP1, TIMM50, MEIS3, SPATA6, NUP160, L1CAM, LPCAT3, BAK1, FHOD1, RCL1, RFWD3, HOXB6, LYRM1, STOX1, DDX10, EMC9, PPM1L, STOML2, SLC4A7, EXOC5, RASL11A, IL18R1, TACC3, PCDHGA1, MAML3, HAUS7, COASY, PLCD3, PVR, PLCXD1, BRCA1, ELOC, CHI3L1, LIG3, ZNF48, ASCC3, ADARB1, XRCC4, CPT1C, GAB1, COL4A6, SYT7, SOCS2, YARS1, NDE1, TC2N, HSPA4, NNMT, SIMC1, HEMK1, RAB10, MDC1, GRHL2, RRP7A, RCC2, GARRE1, STMN3, MED1, ADGRB2, CCDC121, TMED10, MRPL38, STYX, FGFR2, CERK, SLC38A1, CDC25B, EPS8, PFDN6, LUZP1, POLR1G, IRF3, KRT6A, ACTBL2, ZSCAN4, MCMBP, CADPS2, AGO2, CCNF, ELP5, MOB3A, KATNB1, AARS1, RAD51, ITGA5, ZC3H18, ALMS1, CCT4, POLD3, CYSTM1, MCM10, ITGA7, NIN, TRIM11, NAF1, MB21D2, PCDHB9, POP1, KIFC1, ZGRF1, MSMB, DHRS2, RMI1, FAM135A, SLC27A2, ZBED2, DNAJC22, SYNE4, NUDT15, TOM1L2, PM20D2, ARID3B, TMEM163, EXOSC1, PSMD1, KCNJ4, ZNF195, ZBED6, TLN1, ITM2B, TMEM52, TCP1, FAM117B, UTP6, RHBDL1, LURAP1L, C18orf54, MYL7, MYCL, TTC39C, ALPI, ADSL, TULP3, RAP1GAP2, SNX29, KRT13, PDIA5, FANCA, EIF4G1, ZNF827, TMTC2, UHRF1, CRISPLD2, FBXW7, USP10, GRB10, EIF3D, XPOT, LTBP2, NUPR1, PRR5L, SAP130, HSPB8, MICAL3, RTN4IP1, UBASH3B, NIF3L1, C19orf73, UAP1, CDCA2, NME1, ADCY7, ANKRD27, DIMT1, ARHGAP24, H1-10, PSMG1, PPP1R35, SERF2, C1QTNF6, TCF20, ATIC, LARP4B, CCN1, DDX56, XRN2, POLR3K, DCUN1D3, SRMS, TEAD4, KLHL5, BCL2L12, ETF1, CDAN1, PLXNA2, SPRR2D, ARID4B, ANXA8, CREG2, CEP164, LNX1, MMUT, PSMG3, RRP1B, CD55, ATP5MF-PTCD1, LDLRAD3, RUMY2, LTBP3, ARHGEF37, TEAD1, SF3A3, MICAL1, NPM1, KPNA2, RNASE4, NAT10, CLOCK, YBX3, SPDEF, MRPS9, EIF4EBP1, FANCE, EML2, SH2D5, CDK5R1, KIFAP3, CYP2W1, HAUS6, PRR3, KRTAP3-1, NEB, ZNF488, SPRY1, GTF2F2, GADD45A, MTRR, GINS4, PRDM1, RTN4RL2, H3-3A, PPM1D, ECT2, RPA1, MNX1, MSH2, ACD, ABCA3, HSP90AB1, CLPB, AKIP1, SP6, STK17B, LRPPRC, SOWAHC, PIAS1, OXNAD1, MARCKSL1, HES2, LETM1, TMEM64, ADCY3, EP400, MRPL2, PCK2, ME2, TONSL, NOS2, SH2D2A, GRPEL2, SENP3, PKMYT1, ZNF383, ERLN, C2orf72, PSD4, PDE4D, APOBEC3H, PAK1IP1, NARS2, STRIP2, TAF3, MRPL4, RECK, C11orf98, NPPB, HEATR1, ACLY, TBL3, ABL2, PPFIA3, DNAJC21, MAD2L2, TTC33, ATP9B, CRYBG3, EVI5, ATP8B2, SCRIB, PKIB, ENTR1, ARRDC4, NPW, FAR2, CNTNAP1, WDR18, KIF18A, MRPL39, CACNG6, CGN, NAA50, CCNG2, SYTL1, LARS1, SERTAD2, DBF4, SPAG9, TMEM263, TBP, REPS1, DESI2, RAB40B, BDKRB2, TNPO3, RAVER2, IGSF3, FLNA, PCDHB16, PAWR, CAT, NFXL1, MDN1, CLIP1, MOV10, SLC38A2, ZMYND19, RCCD1, DENND1A, SGO1, KHSRP, HAX1, MARS1, FOXP4, NOC2L, SNAI1, COLGALT1, PABPC4, HOXC13, CFAP298, CSE1L, BLM, PLK3, KRT71, SGPP1, CBARP, CELF1, PRSS35, SPDL1, TMA16, GIMAP2, PRKAB2, UBE2T, GYG2, CDC42BPB, FAM234B, SYNCRIP, FAM234A, PCDHB13, KIAA0930, GUF1, DDX31, JOSD2, JDP2, EZH2, LPCAT1, RARG, LIPG, ZC3H3, KIF13B, PSRC1, SSTR1, DKK1, PRDX1, STK26, KSR1, MELTF, FGD3, PPIB, C4BPB, AIRIM, APOD, CDCA3, CORO6, XPO5, SRGAP3, TRMT11, DAB2, C6orf120, MRPL52, FHDC1, PTK2B, ABCF2, AHR, SMC4, KLHL24, NOCT, DHX16, NOC4L, C1QBP, INTS11, RAD54L2, AAK1, ARHGAP18, NDOR1, S100A14, RNGTT, ZNF358, ALPG, YBX1, DTL, ORMDL3, XPO1, HSPD1, H1-0, CCNG1, HYAL1, MTO1, CRACDL, ZNF724, HELLS, MCM2, NDUFS7, UACA, DESI1, GCLM, PRPF4, MOSPD1, TSR1, KIF20B, RHBDD1, HSD17B11, POLR3G, USP32, WDR43, MCM5, IMPDH2, GPAT3, GAPVD1, MAP7D3, UBE2M, NID1, TMPRSS13, RAD51C, S100A10, RTL6, ERP27, MLST8, IL18, CDC34, RGS19, MAT2B, TRIML2, HIGD1A, GRK6, DCAF4, CERS6, GNB1L, PHAF1, VCL, PSMD11, UTP18, ROBO3, LMTK1, HEATR6, PAXX, PADI3, KIF2A, SUMF1, TGFBR2, HDDC3, DDX21, AHNAK2, ANXA1, KRT6B, IGFBP2, PSMD4, PLSCR1, CBX4, ZNF296, TRPM7, MYH4, ELP2, CLASP2, C4orf36, SIPA1L2, RNF44, COPS3, NUDT16L1, PCDHB12, IGF1R, KLF4, DNAJA2, NADK2, CDK16, TPX2, GPER1, SNX5, MED31, NAA10, CENPL, AMD1, AXIN2, PAM16, MASTL, UBA7, RPS6KB2, SH2B3, CDC50B, AFAP1, TRIM35, FLG, CACYBP, MICAL2, MARCKS, MYL2, RHOT2, NASP, SLC7A1, KREMEN2, CLIC4, TBXAS1, DCUN1D5, SERPINB5, SSB, SLC44A3, DEF8, ST6GALNAC3, MPRIP, SNRPC, CEBPG, TTC9C, DAGLB, PXK, WDR83, TICRR, ARHGAP11A, SIAH2, TCTN1, ZNF114, GALNT1, SESN2, SRGAP2B, ARAP1, LPIN2, PGRMC1, MIX23, TUBB3, ACKR2, TMCC2, SFN, BZW2, ARIH2, CENPK, MTA2, LYSMD4, GINS1, ANAPC1, ZBTB46, RITA1, RELL2, IWS1, RAD23A, ABHD6, HJURP, DHX33, MRPS27, EFNB2, ZNF792, SEC61A2, COA1, VARS1, TAMM41, TARS3, HACE1, THOC5, RGPD8, UPK2, NLGN2, ETS1, FANCG, BCL2L13, RPA3, UBE2C, NEDD4, IRF2, PTCHD4, OPRL1, CD22, TMC5, ERCC6L, WWC1, TJP1, GALNT10, SNU13, URB1, DKC1, PYCR1, ASAP1, PROSER2, P4HB, FRMD5, PWP2, KCNQ1, PUM3, ZNF142, KRTAP2-3, JAG1, GOT2, EDA, NDUFA2, TRAIP, TRABD2B, TBC1D24, ADGRF4, TUBG1, TRAP1, CLIP2, SAMTOR, G6PD, ENC1, GGH, ARHGAP17, CENPF, LRRC31, GTPBP3, SRGAP2, CRKL, ZNF695, ANG, DYNC1H1, ATP10B, MOB3B, CMC2, OTUD4, BTG1, EFNA2, PPP2R5E, GJB5, PAQR5, PLEKHA8, COX16, WDR5, MIMS2, NCOA5, HLA-A, TBC1D31, EIPR1, MSH6, TRRAP, GALNT6, MAP2K2, LGALS7B, PLK4, FXYD4, AP4E1, TRIM24, CYP3A5, SMURF2, LSM6, RAI14
Column: mbio.00655-22-s0003.xlsx-BART_T_vs_BART_CL-p_value_and_FDR_0_05

Genes (1948): SNX5, MAP3K9, ZSCAN4, MFSD2A, GLB1, TEAD3, TRABD2B, BOP1, KMT2C, SKIC2, CD22, OSBPL3, SLC35E4, ADCY7, PUS1, GPR35, PPAN, GALK1, COL4A6, SLC6A9, ADSL, KCNQ1, RGPD8, ICAM4, PDCD11, NAT10, KNSTRN, BLTP3A, LYRM1, ERBB2, MIX23, CMC4, POLR1G, KRT18, CYB561, ARRDC4, PDLIM5, PYCR1, SSTR1, EXOSC5, POLD1, SERPINB6, C1QBP, PLPP3, CAPN8, ADA, DDB2, CEP76, NOC3L, HDDC2, RRP12, ARPC1A, BICD2, ZBTB7A, ZNF227, CPVL, IFRD1, IMPDH2, GARS1, FANCG, TMEM70, NEO1, HEPHL1, EXOC5, MASTL, GAL3ST1, IGF2BP3, PFAS, FLNB, CFAP298, HOXB5, MEIS2, GTF3C3, PTOV1, FLYWCH2, TGM1, MRPS9, PTGS2, U2SURP, HS1BP3, SMC1A, THRB, ZMIZ1, LGALS4, MIDN, MARS1, FAM13A, PLCXD1, GSPT1, PRR15L, CLIP1, PODXL, CEP128, CERS6, MRPS15, GLS, CDKN3, COA1, SLF1, PPRC1, H3-3A, WDR74, ZNF492, MCM7, CDC42EP4, DNAJA2, NYAP1, MB21D2, LYZ, GARRE1, TBPL1, SMNDC1, PRIM2, NCAPD3, PKD1, HEATR6, TMEM191B, CHD1, ANXA9, RFWD3, TMPRSS13, DENND1A, NACC2, NUP188, PPAT, FLT3LG, PIK3C2A, TRIM28, FAM135A, DHRS2, ARHGAP24, PRRC2C, LETM1, LGALS7B, TESC, CHAC1, KATNA1, USP38, SALL4, SCRIB, HSPB8, MED12L, GNPTG, KATNB1, TMEM254, ZFR, ZNF768, APEH, STMN3, KAZALD1, ASTN2, MRE11, S100PBP, EIF5A, XRN2, LIG3, OST4, TC2N, C1GALT1, HEATR1, PHOSPHO1, CDK2AP1, DCAF12, RUVBL2, ALOX5, RAD54L2, GATM, ABCE1, UTP18, CRACDL, MMS22L, UBA6, ESPL1, BTN3A1, INPP5B, RECQL4, GFOD1, ZNF106, RHBDL2, PMAIP1, TLE5, BDKRB2, BMP1, PDE8B, ENTR1, OLR1, DAB2, POFUT3, DCAF4, LY6D, SNTB2, RNASE4, RFC2, MAPK11, NFAT5, EIF1AX, SMYD4, MRPL52, ZNF695, HSF2BP, TBC1D2, IARS1, L2HGDH, ASCC3, CLIP4, EVA1C, ASNS, ASH1L, SAV1, NUCB1, BAK1, NUDT1, NPPB, RANBP1, MAP2K2, PSMG1, ADM2, VRK1, RAD51, CDC25A, IL18, SPDEF, ZNF699, PCDHB9, FANCA, RAB10, PVR, EP400, IBTK, SGCB, LARP1, FAM50A, RFLNA, MYO5C, EXOSC7, JADE3, GNA12, GINS2, KLHL17, YPEL2, SLC7A1, NUDT15, EML2, FAM234A, KCNJ4, PTCD2, KREMEN2, DHRS4L2, NOC2L, DR1, HOMER1, GTPBP3, GLA, RFC4, CHERP, TARS2, PRF1, KMT2E, MRPL9, NEK2, AURKA, TRRAP, NUCLEOLIN, POLH, LSM4, MLH1, PRPF19, MRPL38, ABL2, CASP8AP2, NARS1, LCP1, WDR36, ERI1, SSB, NDUFAF7, CHEK2, TMEM87A, ACTN1, PSMD4, CENPH, RTL6, PPP2R5A, LY6G6C, ACVR2B, TLN1, GPAT3, TBL3, UBE2E1, SSR4, FCGRT, GRPEL2, NXN, KIAA0930, KLC3, CEP57L1, PHYKPL, XPOT, AP4E1, ERP27, NNMT, RPA1, EDAR, ST7, MRPS27, TMEM52, H1-0, GCH1, ZBED2, CREB5, EXOSC1, TNFRSF25, CCT4, NID1, HOXB7, PLCD1, AMER1, POLR2E, XTBD1, ZBTB7C, LBH, TIMM44, CDT1, GPRIN1, XPC, REXO2, RHEBL1, PDHA1, YBX3, FAM169A, HIGD1A, ZC3HAV1L, PROSER1, TASOR2, ATF2, XKR8, PRKAA1, RABEPK, DSCC1, FILIP1L, ZNF697, WRAP73, KIFAP3, DKC1, NKIRAS1, POLR3G, ORC6, ATXN1, KLHDC7B, NUP160, CDCA5, LYPD2, KNOP1, POLR2I, ANG, DNAJC21, ZNF609, WDR43, SULT1C4, KIFC1, CCDC86, CDKN2AIP, TUBB, BAZ2A, BYSL, RASL11A, OS9, IER3, IGSF3, L1CAM, DDIAS, MIA, RPF2, DCAF6, NOP56, GTF3C1, COL13A1, CALCOCO2, MSN, SIPA1L2, PRAG1, LONRF1, XDH, PPARGC1B, RAVER2, S100A11, MUS81, NUP93, EBNA1BP2, TUBB3, PTPDC1, USP14, ALMS1, GGT6, EIF2S2, H4C14, PPIB, ZNF114, RNF144B, RNF208, MPZL2, MOB3B, CNTNAP1, TNFRSF14, AFAP1, CDC42BPB, DIXDC1, COPS7B, TMED10, TPRA1, S100A5, CCDC137, FUT2, ODC1, ARC, TRIO, IRF7, REPS1, GTF2H2, SLCO4A1, SELENOI, NDE1, ABCA12, AGTPBP1, BOD1, RCC2, HEPH, NPM1, TRMT11, SLC29A4, SYNE2, PRDX1, ABCB6, CCNA2, TUBA1C, NUP50, TUBG1, ZNF836, LRCH1, TBC1D24, BAX, RRM2B, ECI1, MCM10, DESI2, IGFL2, CDCA8, CBLB, RAD23B, DHPS, RAB40B, COPS3, PM20D2, H2BC21, RUMY2, ENTPD2, EVI5, ZGRF1, MCM2, RNGTT, NUDT5, LGALS3BP, IRF2BP2, GAPVD1, CCND1, ALYREF, TRIM15, KRT81, ACAT1, UTP15, ZNF195, CDK7, PLPP1, SNAI1, ZBTB46, GABRA3, TCP1, DBF4B, NTF4, GMDS, GTPBP4, KIF2C, MLF2, ELP2, IGF2BP2, HES4, ZMYND19, DUSP14, SEMA5A, HSPA4, PLSCR1, ARPC5L, NUMBL, TCP11L1, NR2F1, NDUFAB1, PCDHB12, PRRC2A, RABEP2, VILL, CORO6, PAQR5, IRF2BPL, CEL, MTO1, LRRC59, ERCC6L, WDR4, SF3A3, ZNF383, IWS1, UBAP2, NIT1, SERPINB5, MTHFD1L, TRIM65, SMOX, ROR1, OTUD3, NDRG2, MRPL13, MED31, KLF9, MYH4, SIMC1, COX16, ORMDL3, EIF3I, LRPPRC, SEC23B, POLR3K, UCHL5, TNFRSF11A, IFRD2, ADGRL1, PAXX, FAT1, UBE2M, BTG1, GTPBP2, EIPR1, ZNF527, FLNA, SUMF2, SYTL1, WDR62, SUSD2, KIAA0040, FAM234B, RUVBL1, SNX29, RPA3, BACE2, PIMREG, CAMK1, EFTUD2, CIP2A, SAP130, HCFC1, EXOSC2, TAGLN, MSH6, DNAJA3, IKZF2, MGAT4A, LAS1L, WDTC1, CHEK1, GPC1, SARS1, GMNN, TAF4, TMTC2, NUP37, MELK, SNRPC, SULT2B1, PFDN2, ZNF189, BCL2L13, MND1, PRSS35, RPUSD3, CD2AP, POLR1E, FBXO45, CEP120, CDC42BPA, PLCD3, MTMR9, SUCLG2, FOXP4, GEMIN5, RDM1, CYP4V2, TIMM29, ASAP1, PLEKHG2, CCDC121, CDKN1A, TMA16, NLN, GOT2, CST5, NEIL3, ARHGAP11A, PNPT1, MRPL4, STRIP2, SMURF2, DOC2B, ADISSP, GGCT, SMIM14, FHDC1, MAP7D1, PHAF1, GGH, MSH2, ERAP1, C1R, TNFRSF10A, INTS11, SMN1, EFNB2, DHODH, MTRR, RB1CC1, CATSPERQ, GADD45B, COL17A1, PSRC1, TMEM203, PRDM1, MCOLN2, FASTKD4, MRPL39, RRP7A, CPNE7, CLOCK, SERPINE1, FGFR2, CSE1L, SOD3, SNX30, NOP2, CDRT4, CD55, CNTNAP2, MCM5, IQCB1, MYO5A, DNAH6, SNCG, CCT7, CKS2, NOTCH1, BTF3L4, TULP3, CEBPG, SLC4A8, KIF18A, GTF2F2, PIAS1, ORC3, HDAC2, PSMD12, NDOR1, TMEM268, FAM241A, PKN3, NUFIP1, DLC1, FAM161A, SOWAHB, PPFIA3, PPM1J, RRAS, CDC50B, UACA, SPC24, TAF6, CDC20, BMP2K, NOP16, PABPC4, LYSMD4, AJUBA, CCNG2, KIF21B, TEAD1, EBPL, MICB, POLQ, PCDHB10, NEMP1, ARID3B, UBE2T, HEMK1, SLIRP, VSTM5, MAD2L2, NDUFAF2, KPNB1, CCNB1, NAF1, GGT7, SESN2, METTL8, AAK1, VSNL1, ARHGEF28, ERI2, MARCKSL1, DDX11, ARG2, AUNIP, CDAN1, RILPL2, CMKLR2, LPIN2, TTI1, PPFIBP2, RECK, CHD7, ABCA3, TBXAS1, GCNT3, PPM1D, UBE3D, EXOC2, NDUFS7, SOHLH2, RNF187, C1orf53, APOBEC3H, DCBLD1, SLC4A4, TROAP, AMD1, MYL2, MAP1B, WARS1, AXIN2, BTBD19, ZNF286A, NUP98, KPNA2, EPAS1, C4orf36, TCTN2, IGSF9B, EIF4A3, SOAT1, GIMAP2, HYAL1, HSD17B11, CAT, DROSHA, NOL6, NRP1, COL6A1, BAMBI, TOP3A, EIF2S3, NHERF1, GEMIN4, ESYT1, HOXB8, CDC25C, PABPC1L, NCOA5, RAB7B, NUCB2, MICAL3, SKA1, ECT2, MAP4K2, KIF23, PROSER2, STK11, MUC13, MTA2, ERRFI1, CTC1, NUP43, NT5DC3, GID4, REG4, MICAL1, HMBS, ZNF606, CNOT1, STOML2, SPATA6, OPRL1, NOL7, RAD51C, CDC6, INPP5D, LRRC31, SSRP1, HOXC13, ABLIM3, CENPM, PLEKHF1, RGS19, TRIML2, SLC25A22, EPRS1, SNAI3, ATXN2L, AARS1, NVL, PRMT3, TAMM41, PLK4, MOCOS, CCNB1IP1, CCN2, IPO9, SAAL1, OIP5, DEPDC1, UNC5B, LIMS4, GNB1L, TRAIP, UBE2S, SPINK1, PTPRO, HFE, TICRR, RUMY1, ELP5, CCDC102A, TOP2A, AHCTF1, GALNT4, TNNT1, KLHL24, C11orf98, TTF2, CENPL, TBC1D31, OPN3, TIMM50, EDA, NAA15, NOS2, TTC7B, WWC1, PSMD11, GCLM, GLIPR2, CLDN6, C19orf73, SYDE2, HJURP, UBR4, ACTA2, STIP1, HNRNPH3, DNAAF5, TIGAR, FLVCR2, LMNB2, PSPH, PDHX, USP32, ARHGAP29, GALNT6, ATAD5, SYNCRIP, SEC62, TRIM11, TMEM52B, GSTM1, SAC3D1, ZCCHC8, FRMD4B, CIAO2B, NFE2L1, IER2, GTF2H2C, DDX21, IRF3, GEMIN2, AURKAIP1, ABCF2, GINS4, MRTO4, KIF2A, AHCY, CACNG6, LRP5, SH3KBP1, IRF2, SPDL1, TRPM7, PLEKHA8, KSR1, NLGN2, CPAP, ANKRD1, CLMB, MIB1, SRGAP2, RHOBTB1, EGFR, PGRMC1, ANK3, FHOD1, MACF1, SLC27A4, FBXO5, FRA10AC1, MAT2B, FAM117B, LTBP2, PRR5L, MRPL2, SMIM24, SPRY1, GINS1, PRKAB2, PITPNM2, DDB1, MITF, TLCD1, NIN, ALDH1B1, ACD, CYSTM1, STT3B, UMPS, KHSRP, AOPEP, TTLL4, RHOV, RRP1B, RBCK1, YRDC, DNMT1, CDC34, MNX1, LRP11, VARS1, CPT1C, MAOA, FIRRM, PSIP1, EIF2AK3, BIRC7, TMEM68, SEC61A2, NOCT, C6orf120, G6PD, NFXL1, COL4A1, MYO1E, CCN1, SLC1A3, TAF1D, RIC1, TRIM25, S1PR2, PCDHB16, IL20RB, STK17A, CDC45, HASPIN, ST6GALNAC3, ID3, NOM1, DEGS2, DBF4, AHR, SGPP1, ALPI, UPK2, NUDT4B, H1-2, SGO1, PLCH1, NADK2, HDDC3, RHBDD1, RPS27L, CCNB2, FANCD2, UAP1, SLC68A1, ENC1, CCDC71L, ABCB9, JPT1, APRT, NUP155, TEX10, PSMD1, PTGER2, PCNA, NOC4L, ZC3H18, LYPD6, PADI1, HSPD1, C4BPB, KAZN, HIF1A, CHCHD10, SLC4A7, HIPK2, PADI3, NUAK2, JADE1, HACE1, E2F4, TCF20, GPR160, YAP1, RHOF, COA3, PKIB, AGO2, MSRA, ARHGAP18, FOXA2, LRRC61, PUM3, FBXO22, JAG1, DAZAP1, ACKR2, GABARAPL1, KRTAP2-3, FBXW7, MGME1, BLM, TOM1L2, PXK, NCAPH, JOSD2, CBX1, DDX31, UBASH3B, CHTF18, UQCC3, MEIS3, TGFBI, CCT6A, SUMF1, MBD5, SGTB, REEP4, PRELID1, ERAL1, SAPCD2, CCM2, FHL2, FBXO27, JDP2, ZBTB25, RABGGTB, PRR3, CDK16, SYT7, TYRO3, NABP1, UPK3BL1, RUMY3, WDR83, TEAD4, DESI1, YBX1, MRM2, FAM168A, DCUN1D5, MSMB, SH2D5, ZNF488, CYB5D2, PPP1R35, PPM1K, FOXK2, BOLA3, HPGD, GSDMB, TLR4, PTK2B, TNFSF13, SULT1A2, APEX2, RRP9, KAT6A, RPS6KB2, GPER1, S100A10, DUS2, FAM216A, NRDC, CTU2, EMC9, SPAG1, KLHL5, BOLA2-SMG1P6, KRT6B, MCM8, FOXK1, PLK3, LIAS, TUBGCP4, CLDN18, TCOF1, NUP58, MMUT, TRIB3, CDC25B, ITGA2, GALNT3, UBE2C, SRGAP2B, FHL3, HID1, NRXN1, PALM2AKAP2, PCDHGA1, RAI14, SELL, PTCHD4, CHAF1B, RHOT2, SLC25A19, GPRC5B, MLST8, MIEF1, KRT13, HROB, ELOVL1, DCUN1D3, NARS2, TRIP13, SLC48A1, MARCKS, GYG2, MYC, CRISPLD2, EIF3D, NFIB, ROBO3, ACTBL2, CYP2W1, RAC3, ZBTB18, ETFA, SEZ6L2, MYCL, DNAJC22, CDCA3, SENP3, NDUFAF4, AMN1, YIPF2, NUDCD1, FBXO6, ADGRA2, ZNF792, ARHGAP17, BRCA1, ZNF296, SERPINB1, LARP4B, TUBE1, MAP3K21, PLEKHG5, PA2G4, BBC3, PELP1, NEDD4, TBC1D14, LPCAT1, MYBL2, ATAD3B, TENM3, LDLRAD3, RAD23A, SH2B3, RBMS2, SPSB1, CEP152, RBM38, RAP1GAP2, NPC1, PCNT, KLF4, PPP2R3B, ETHE1, EFNA2, SERF2, SERTAD2, TRIP10, ABHD6, C2orf72, NES, RBSN, WWC2, SACK1D, HES2, CACNB1, CLIC3, TAF3, IPPK, TTL, HMGA1, CLSPN, FANCB, WDR27, GXYLT1, ANKRD52, SLC16A4, PWP2, S100A14, EIF4EBP1, RIC8A, MYL7, SNU13, FAS, RPAP1, WNT8B, FGF21, VKORC1, UBE3C, ATP1B1, GLRX5, VANGL2, GULP1, CREB3L1, MPRIP, PSMC3IP, TSR1, CCT5, SAMTOR, ZUP1, CISD1, TARS3, ZNF121, CEP164, PRPF3, XPO6, DAGLB, PRKDC, UBR5, DOCK5, ERLN, EGR1, ZNF827, RIN3, RPUSD2, CENPA, ISG15, EHF, HOXB9, RUMY4, TTC27, IMP4, FUOM, KLK6, KRT16, UPP1, CENPI, RCL1, SRA1, CALD1, HLA-A, RXRA, TMEM278, CEP78, CTSH, CCT8, FBXL18, IER5, WDR18, NME1, HAX1, ITPRID2, IFNAR2, STK26, LPCAT4, PSMG3, GART, ATIC, PHB1, SLC3A2, PLK2, ZNF598, GPC2, KIF20A, HOXB6, MAGI1, ADGRE5, NACC1, UBA7, SEPTIN10, POLE, SP6, FAHD2B, EFNB1, IFI30, DES, BZW2, ATP9B, FIGNL1, DHX16, MTFR2, TIMM22, LARS1, TXLNG, TBL1X, ADGRF4, PCK2, DLST, HSPA9, NUDT16L1, ANXA8, AHNAK, CCDC186, SLC38A1, MYO1A, OTUD4, ALPG, CBARP, WNT10B, PAIP2, TMEM263, ADAM10, KRT71, FRMD5, SCAF4, FAR2, PAICS, B3GNT2, MFGE8, RARG, DNAL4, CDK6, DHX58, KRT86, PYCR2, ELOA, F5, TET2, FH, SPAG9, CYP2B6, CLIP2, RTN4IP1, HSPBP1, SETD7, GALNT10, CREG2, GRHL3, TBP, OXNAD1, BUB1, NOD1, KEAP1, TTK, AGFG1, LUZP1, CKAP5, MOK, CLIC4, TMEM64, MMP15, TJP1, MLLT10, NR5A2, TOR1AIP2, POLR3D, ALPP, MYBBP1A, KLHL30, FRMD6, POP1, PIDD1, DNMT3B, USP53, SMAD7, CELF1, POLG2, NCR3LG1, INHBE, TPR, MAP7D3, CARS1, AKNA, CCT3, URB2, SLC31A2, CMC2, URB1, NDC80, USP45, TPX2, PDIA5, DIPK1A, AKIRIN2, GADD45A, CEP85, ANKRD27, ACLY, WDR41, STARD4, TRAM2, SHC1, CEBPB, MYH9, AURKB, NSUN2, SEMA6B, SRMS, NKAIN4, SLC16A13, HAUS6, INPP4A, TRIM24, NUP153, PAM16, CHI3L1, KLK14, POLK, PFDN6, ERCC2, LTBP3, SRGAP1, LURAP1L, CDCA2, CGN, CBX4, TK1, PPP2R5E, SLC1A5, LIPG, ME2, SUCLA2, KRT6A, KNTC1, YARS1, IL18R1, NEB, SLC1A4, LRWD1, UBXN7, CRYBG3, RNASEH2A, VAT1, GTF2H4, PRAF2, RHBDL1, SOWAHC, CYGB, POLR2D, ZNF358, PRMT5, GCNT2, SYNE4, SLC46A1, ZNF710, DRAM1, CCDC141, AIRIM, IGFBP2, EDN1, ITGA5, SPCS2, MAD1L1, CTPS1, GCNT1, RELL2, STK17B, MRPS30, KPNA6, AP1S3, MRPS2, PTTG1, NOTCH2, PCDHB13, AIMP2, ETF1, ZC3H3, PSD4, TEDC2, SH3TC1, MCMBP, GMPS, NSD2, RANGRF, SLC35F6, MINDY1, CAD, RTN4RL2, NCS1, THOC5, ALDH3A2, CDCP1, MED1, DARS2, VDAC2, MOV10, POLE2, MIMS2, TTC33, PRSS3, SLC27A2, ZNF48, MRPL12, TOGARAM1, COQ3, TOMM40, GAN, TMC5, PRSS23, SFN, QSOX2, APOD, CSNK2A3, RSL1D1, RMI1, CD63, PLEKHS1, UTP4, MTHFD2, PLXNA2, ADCY3, TRAPPC6A, NASP, PARP3, VSIG2, ZBTB1, TMCC2, CITED2, H1-10, ISG20L2, CLK1, INTS1, XPO5, HSP90AB1, MAK16, DKK1, NAA10, PMS2, PPARA, ARHGEF37, CRYL1, AKIP1, CYP3A5, PHLDB2, KDM6B, EIF2S3B, MECOM, ERVH48-1, PPFIBP1, SLC7A11, SLC25A39, WWC3, SMG1, SMIM13, TBC1D9, NF2, ZMYM1, NFATC3, AHNAK2, CLK4, NDUFA2, NAA50, KLF10, RNF2, PTRH1, FOXO1, ADAM17, CIT, CHD3, POLD3, GAST, PRPF4, FADS3, SLC5A6, SRGAP3, MTHFD1, SNRPA, ITM2B, GRB10, EME1, KARS1, KAT6B, NR2C2AP, ETS1, MIOS, CENPF, PIP5KL1, ATXN2, POC1A, CITED4, RANGAP1, MTAP, TONSL, CHAF1A, SGTA, GALNT1, NSUN5, NLRP12, SRM, FCGBP, LAMB1, GUF1, MTF2, CCNK, ACOT7, CLPB, STAT5B, STRADB, RPTOR, GADD45GIP1, PIF1, DRAM2, CDX2, MOB3A, TRIM6, KPNA3, C1QTNF6, HEG1, HMMR, TNIK, LMTK1, AKR1B1, EZH2, POC1B-GALNT4, STYX, KIF13B, ALDH9A1, ZSWIM5, SH3YL1, ITPRIP, CD274, ZWILCH, SLC38A9, TOX3, GJB5, MDN1, KIF4A, TOP1MT, GTF2E1, RGS16, YDJC, BCS1L, KRTAP3-1, DFFA, PCDHGA6, CKS1B, DLAT, LPCAT3, DEF8, PLSCR3, KLF16, GRHL2, LMAN2, XYLT1, COASY, TEDC1, EPPK1, TARS1, FANCE, DHX33, KCNN4, RHBDF2, DYNC1H1, TCTN1, SOCS7, GLI4, TMEM120B, FDXR, MTCL1, GAB1, ANP32B, STOX1, ANAPC1, DUSP2, DGLUCY, SLC43A1, ZNF230, PPP1R13B, PAWR, NCAPD2, IPO7, TRMT1, HIC2, CRLF3, STAMBPL1, SH3BP1, IDH3A, ARMCX6, MCTS2, CDKN2C, XPO1, THRA, ATP8B2, PPM1G, PTPN14, FAM86B1, SIAH2, ID1, EIF2S1, CDK8, LIMS1, PRIM1, APOL1, H4C12, CACYBP, GLS2, PPM1L, ELOC, GLRX3, KRT83, NOLC1, EXOSC8, LYPD6B, TGFBR2, FLG, WDR5, COBL, BCL2L12, NCAPG2, TRIM35, BCL2L14, PSAT1, METTL27, PKMYT1, NRP2, EIF5AL1, PCED1B, KRT80, CYTH3, SACS, ARAP1, USP10, CCDC88C, FBXO30, ARID4A, COA6, TTC39C, TMEM163, TTC9C, CCNG1, TACC3, SLC7A5, EXO1, MRPL58, FMNL2, GSDMD, PTPN11, TMC6, MICALL1, DDX10, FARSA, GRK6, FOXP1, HELLS, EIF4G1, MTF1, NUPR1, SLC5A1, RSKR, FUT8, EPS8, FGD3, MARK3, ADGRB2, MINDY2, CRIM1, HRNR, BAG1, RIPOR1, ARID4B, RFC3, LBR, MDC1, ANXA1, CBL, KDM1B, COLGALT1, LRRC73, CCDC51, RAD54L, NFIX, DDX56, FAM220A, LETM2, TOPBP1, PXN, KIF18B, APH1B, MDM2, NKRF, CCDC80, ZNF761, IPO11, SAMD4A, SLC7A7, EPS15L1, SRGAP2C, NIF3L1, DIMT1, PDE4D, CDK5R1, CRKL, ADARB1, NDUFB1, SLC2A3, GCSH, IGF1R, PAK1IP1, VGLL4, GOLPH3L, SYTL3, UTP6, RFT1, TRAP1, LYAR, GPX1, TNPO3, CCDC50, TAFA3, ZNF724, P4HB, GTF2E2, NUP205, TCFL5, AK6, COBLL1, FXYD4, MELTF, SVIL, SOCS2, C5orf34, ZBTB2, POMZP3, AEN, MALL, ZNF142, HNF4G, WDHD1, RPP38, MAML3, GLI2, ANKRD11, LRSAM1, DDAH1, CADPS2, ATP6V1E2, VCL, LNX1, XRCC3, FANCI, FLAD1, RITA1, MIIP, CPSF4, ATP5MF-PTCD1, PLK1, ARIH2, MCM4, CCNF, LMCD1, ZFYVE9, MYBL1, CELSR1, PMPCA, DNAJC4, XRCC4, SNAPC1, GOLM2, ZNF503, SMC6, MRPL28, SUPV3L1, ARID3A, FBXL17, PRRG1, SMC4, KCNE3, ZNF593, PLCXD2, SPRR2D, ATP10B, RCCD1, MICAL2, MTBP, HAUS7, MOSPD1, SYDE1, LONP1, IHH, USP31, NPY4R, PPM1M, LSM6, PTCD1, TEX19, CARM1, KNL1, CERK, TIPIN, TAPBPL, ITGA7, CYSRT1, RNF44, TMCO6, INPP5F, PRDX2, ATAD3A, CTH, ARHGAP10, CORO1C, UHRF1, DTL, ZBED6, FGD4, DOT1L, HAUS4, IRX5, NPW, LYPD3, KIF20B, SEPTIN11, SLC38A2, RTCA, SKAP2, SH2D2A, CENPK, STUB1, MAST2, DIPK1C, SLC44A3, CLASP2, C18orf54, KRT23
Column: mbio.00655-22-s0003.xlsx-BART_T_vs_BART_CL-Unnamed_1

Paper: PMC9239068 (part 1 of 6)
